Paper: PMC7962187
Gene lists read by software from the paper's tables and supplementary files (Rummagene). Names were converted to human gene symbols, whatever the organism studied; row order is not kept.

Column: sensors-21-01869.nxml--Number_of_Bands
Caption: of band combinations were used to represent the specific band combinations as shown in **Table 3**  Relationship between band combinations and number of bandsC2C3C4C5C6C7C8C9C10C11
Genes (8): C2, C3, C6, C9, C4A, C7, C5, C12orf57
